Paper: PMC2909898 (part 1 of 2)
Source: Rummagene, which extracts columns of genes from supplementary tables. Genes are given as human symbols even where the study used another organism, and not in the table's order.

Column: pone.0011780.s002.xls-Folha1-Table_S2
Caption: 21 differentially expressed miRNAs with transition from normal to atypical dysplasia to cervical carcinoma (**Table S2**)  Predictive gene targets of 21 miRNAs differentially expressed in clinical cervical samples.(0.37 MB XLS)  Click here for additional data file
Genes (177): ABCB9 ADD3 AGPAT1 AHCYL1 AKAP13 AKAP6 ANXA3 AP2B1 ARK2C ARL15 ASB6 ASIC2 ATG2B ATP10A ATP6V1A BCL2 BCORL1 BICD1 BOLA2 BRD2 CACNA1E CACNA2D3 CADM2 CALM1 CBFB CCN2 CDH5 CEP350 CHD6 CLTRN CNNM3 CNOT4 CNTD1 COL5A2 COL5A3 CPEB2 CREB5 CREBZF CRELD1 CSNK1G3 CTNND1 DGKB DIP2B DLG3 DNMT3A DTNA DTNB DYRK1B EGLN1 ELMOD1 ENSA ERBB3 ERBB4 ESRRG ETV6 FAM117A FAM221B FAR1 FGF1 FNDC3B GABARAPL1 GALNT7 GFPT2 GID8 GIGYF2 GLI3 GNS HABP2 HIPK1 HOXA5 HOXA7 HSPB7 HTR2C ID1 IGF1R IGFBP5 IL13RA1 ITGA6 ITGB8 ITM2B ITPR1 KCNH8 KIF3B KLC2 KRAS LARP4 LASP1 LIFR LIMK1 LMO4 LPAR2 LRP12 LRRC3B MAB21L1 MAF MAP1B MAP3K7 MAPK7 MARCHF3 MARCHF5 MARCKS MCF2 MEX3C MIPOL1 MLLT3 MOGS MRC2 MSI2 MTPN MYO6 NAA30 NDFIP1 NECAP1 NEURL1 NMT1 NOVA1 NRIP1 NUMB ONECUT2 OTUD4 PACRG PC PDGFRA PDS5A PGK1 PHF6 PHTF2 PPM1E PPP2R3A PPT2 PRKCE PRPF19 PSD3 PSME4 PTBP3 PTGS2 PTPN4 RAB7A RALBP1 RB1 RBM24 REEP3 RMND5A RNF152 RNF6 RSRC2 SCAF8 SCAMP4 SIDT1 SIX4 SLC16A2 SLC35A4 SLC38A2 SMARCD2 SMNDC1 SRSF11 SSH2 ST8SIA4 STRN3 SVEP1 TAF12 TAOK2 TARDBP TNP1 TNRC6A TPM3 TRAPPC8 TRPS1 TSC22D3 UBE2E3 UNC5A VAPB ZDHHC9 ZFP36L1 ZIC3 ZNF275 ZNF607

Column: pone.0011780.s002.xls-Folha1-Unnamed_3
Genes (275): ABCA1 ABHD17B ABLIM2 ABR ACBD3 ACSL4 ACTG1 ACTR3 ACVR1B ACVR2A ADAM17 ADAM19 ADAMTS5 ADD3 ADPGK AFF2 AFF3 AKAP12 AKIP1 AKIRIN1 AMOTL2 ANKRD28 AP1G1 AP3S1 APPBP2 ARHGAP21 ARHGAP24 ARHGAP26 ARL5B ARPC5 ASAP2 ATOSA ATXN2 BAAT BACH2 BAZ2A BBOF1 BEND4 BLOC1S2 BOLA2 BSN C11orf58 CABP1 CACNB2 CAMK1D CAMK2D CAPZB CARMIL1 CASZ1 CBFB CCDC25 CCDC43 CCN2 CCND2 CCNJ CCNL1 CD24 CD47 CDC37L1 CDK6 CDR2L CELF2 CFL2 CHKB CITED2 CLINT1 CLIP1 CNOT6L COXFA4 CPEB1 CPEB4 CSMD3 CSTF3 CTNNBIP1 DACH1 DAG1 DCUN1D3 DLX6 DNAJB11 DPYSL2 DSEL DUSP6 DYNLT5 DYRK1A EFNA3 EFNB3 EIF4A2 EIF4B EIF4EBP2 ELMO1 EPB41L5 ERF ERLIN1 ETS1 EYA3 FAM135A FAXC FBXL3 FBXO28 FKBP3 FLI1 FLNB FMNL2 FNDC3A FNDC3B FOXO1 FRS2 FZD7 GABARAPL2 GARRE1 GGT7 GLIS1 GLIS3 GMFB GNB1 GOLGA6A GOLGA6B GOLGA8A GOLGA8B GOLGA8G GPHN HIC2 HMGA2 HOXB6 HOXC11 ID1 IGF1R INHBB INO80 IRS1 ITGB8 IVNS1ABP JPH1 KATNBL1 KCNJ12 KDM2B KIF1B KIF21A KLF5 KLHL18 KLHL28 LARP4B LDB1 LENG8 LHFPL2 LMBRD2 LOX MAF MAGI2 MAP3K3 MAP4K4 MAPK1 MDFIC MED13 MIER3 MMP16 MPZL2 MRGBP MTX3 MYCN MYO5A MYO6 MYRF NAA15 NAA50 NAV3 NEDD4L NEDD9 NEGR1 NET1 NFE2L1 NFIB NSUN4 NUAK1 NUDT4 NUFIP2 ONECUT2 P4HTM PAK5 PALS1 PAN2 PDCD4 PHF20L1 PHLDB2 PKN2 PLAGL2 PLCL2 PMP22 PODXL PPM1D PPP1R9A PPP3CA PRDM10 PSD3 PTGFR PXN QKI QSER1 RAB14 RAPH1 RASA1 RASA2 RASSF5 RBM4B RCOR1 REV3L RGS7 RIMS1 RIN2 RNF170 RPS6KB1 RREB1 RSPO1 RTKN SACM1L SBF2 SCAMP3 SCN3A SELENOI SEMA3A SEMA6A SENP2 SIRPA SKP1 SLC1A2 SLC24A3 SLC25A25 SLC4A4 SLITRK4 SLITRK6 SNX15 SNX27 SOCS7 SOX11 SOX9 SP3 SPATS2 SPOP SPSB4 SRGAP1 SRGAP2 SSH2 ST18 STC1 SUCO TAGLN2 TBPL1 TENT2 TENT4B TGFBR2 TIRAP TLE4 TM9SF4 TMEM178A TMEM255A TMOD3 TNFRSF11B TRIM2 UBA6 UBE2Z USP31 USP46 UXS1 VAMP4 XIRP1 XRN1 YES1 YTHDC1 YTHDF2 ZBTB10 ZC2HC1C ZC3H11A ZDHHC9 ZFYVE9 ZNF423

Column: pone.0011780.s002.xls-Folha1-Unnamed_5
Genes (26): ADCY1 AGO2 AP1AR BAZ2A CTDSPL CYP26B1 FGFR3 FZD5 FZD8 HOXA1 HS3ST2 HS3ST3B1 ICMT ID1 IGF1R INSM1 KBTBD8 MBNL1 MTMR3 MTOR RAVER2 SLC44A1 SMARCA5 TRIB2 TTC39A ZZEF1

Column: pone.0011780.s002.xls-Folha1-Unnamed_7
Genes (460): ACADSB ACBD5 ACSL3 ADAM19 ADAMTS19 ADAMTS6 ADCY6 ADM AKAP7 AMOT AMPH ANKS1A ANKS1B APC ARF1 ARHGAP17 ARHGEF26 ARID2 ARL4C ARMCX2 ARPP19 ARPP21 ASPN ASXL1 ATF2 ATOSB ATP11C ATP1A2 ATP2C1 ATPAF1 AZI2 B4GALT1 BAG4 BAZ2B BBX BCL11A BCL6 BCL9L BHLHE40 BICD2 BLOC1S2 BOD1 BRWD1 BTBD7 BTG1 C2CD2L C2CD5 C9orf40 CACNA1C CACNB2 CAMK2A CAMSAP1 CAPZA1 CAPZB CARM1 CARMIL1 CASZ1 CBFB CCDC28A CCDC6 CCND2 CCNE1 CCNE2 CCNJ CCNJL CCSER2 CD200 CDH2 CDH4 CDK13 CDK14 CDK2AP1 CDK6 CEBPG CELSR1 CEMIP2 CEP350 CHAC1 CHD6 CHFR CHORDC1 CHST2 CHSY1 CLASP2 CLDND1 CLIC5 CLTC COL10A1 COL19A1 COL1A2 COL22A1 COPS2 COPS7B COX5A CPEB2 CPEB3 CPEB4 CPSF2 CREBBP CREBZF CSNK1G1 CTNND2 CTTNBP2NL CYRIB DAPK1 DCBLD2 DCDC2 DENND10 DEPDC1B DLG5 DMRT3 DMXL1 DNAJA2 DOCK4 DYRK1A E2F7 EAF1 EDEM3 EDRF1 EHD1 EIF3A EIF4G2 EIF5 ELAVL2 ENC1 EP400 EPAS1 EPB41L3 EPC2 EPHA2 EPHA7 EPS15 ERBB4 ERC2 ERLIN1 ESCO1 ESR1 ESRRG ESS2 ETF1 ETNK1 EZH2 FA2H FAM120A FANCA FBXL19 FBXO11 FBXO28 FCHSD2 FGD1 FNIP1 FSD1L G3BP2 GABRA4 GABRB3 GALNT10 GALNT7 GGA3 GMFB GRIA4 GRSF1 GSK3B GTF3C2 HAO1 HAS2 HAS3 HECTD2 HECTD3 HGF HIPK1 HMGA1 HMGA2 HNRNPUL1 HOXA5 HOXA9 HOXC4 HOXD13 HOXD8 HPGD ID1 IGF1 INHBB ITGA5 ITGA6 ITGB8 ITPR1 ITPRID2 JAG1 JAKMIP2 KBTBD8 KCNH7 KCNJ2 KCNK1 KCNQ4 KDM6A KLF10 KLF4 KLHL28 KMT2C KMT5C KPNA2 KPNA3 LARP1 LARP4 LCOR LEF1 LGR4 LHFPL4 LIF LRRN3 LRRTM4 LSM11 LSM12 LTBP1 MAB21L1 MAN2A1 MAP1A MAP1B MAP2 MAP3K2 MAP9 MAPK6 MARK1 MATR3 MCL1 MECP2 MED13 MED13L MEX3B MEX3C MFHAS1 MGAT4A MIB1 MIER3 MITF MLEC MMP14 MMP16 MOB3C MRAS MTDH MTPN MTX2 MXI1 MYCBP NAA15 NAB1 NABP1 NAGPA NAMPT NAP1L5 NCEH1 NEK6 NHS NIPBL NKTR NLK NOL4 NOVA1 NRIP1 NTN4 NUP153 NUP50 NUS1 OAF OGT OSBPL11 OSBPL2 OTUD4 PAK2 PALMD PAN3 PAWR PCDH18 PCDH9 PDCD10 PDGFRA PDHX PELI2 PFKFB3 PGM2L1 PGRMC2 PHF21A PHF3 PHF6 PHLDB2 PHTF2 PIM1 PITPNC1 PLAG1 PLCB1 PLEKHH1 PLOD2 PLP1 PLXNA2 PNRC1 POM121 PPP1R15B PPP3CB PPP3R1 PRELP PRKAG2 PRKCD PSD3 PTEN PTER PTGS2 PTP4A1 PTPN13 PTPN3 PTPRD PURA PWWP3B RAB11A RAB5IF RANBP10 RANBP9 RAP1A RAP2C RBM24 RCBTB1 RCN1 RCN2 RCOR1 REEP3 RELCH REPS2 RESF1 RFX7 RGS4 RHOQ RLF RNF111 RNF6 RPGR RPS6KA6 RTF1 RTN1 RYK SACS SALL1 SEMA6D SENP5 SERBP1 SERP1 SGCD SH3KBP1 SH3PXD2A SHTN1 SLC12A2 SLC1A1 SLC22A15 SLC22A23 SLC24A4 SLC25A16 SLC25A20 SLC38A2 SLC4A4 SLC4A7 SLC6A15 SLC6A6 SLC7A11 SMAD1 SMAD4 SNN SOCS5 SOCS6 SOSTDC1 SOX17 SPOCK2 SRCAP SRGAP1 SRP19 SRPK1 SSH2 SSX2IP ST8SIA4 STAC2 STK39 STMN1 STRADB STRBP STYX SULF1 SYT10 TAB2 TAB3 TAF12 TAF5 TBC1D4 TDRD7 TENT2 TENT5C TET1 TLK2 TMCC1 TMEM184B TMEM200B TMEM248 TMEM263 TMEM33 TMEM68 TNKS2 TNRC6A TNRC6B TOB1 TOP1 TP53INP1 TRIB2 TRIM33 TRPC3 TRPS1 TSLIG3A TTC13 TWF1 UBE2D1 UBE2E2 UBE2G1 UBE2L3 UBE4B UBR3 UBTD2 ULK1 ULK2 USP15 USP25 USP3 USP37 USP48 USP9X VAMP1 VAMP4 VLDLR WAPL WDFY3 WNK3 WNT5A XKRX YES1 YPEL1 YTHDF3 YWHAE ZBTB18 ZBTB38 ZCCHC2 ZCCHC24 ZDHHC18 ZDHHC6 ZEB2 ZFHX3 ZFHX4 ZFX ZIC5 ZNF217 ZNF236 ZNF385B ZNF410 ZNF462 ZNF608 ZNF697

Column: pone.0011780.s002.xls-Folha1-Unnamed_9
Genes (363): ABCE1 ABHD14A ABL1 ACO2 ACVR2A ADAMTS6 ADGRB3 ADK ADPGK AFF1 AFF4 AGPAT5 AHR AKIRIN1 ALDH1A2 AMOT ANKRD13B ANP32E AP1G1 AP1S2 AP2B1 APC API5 APPL1 AQP4 ARHGAP12 ARID1A ARID2 ASAP1 ASXL1 ATF2 ATG14 ATL2 ATM ATP2B2 ATP5MC3 BCL11B BCL7A BICRAL BMAL1 BMERB1 BNC2 BPTF BTBD3 BTBD7 C11orf68 C1orf122 CAB39 CALM1 CAMSAP2 CAPN3 CAV1 CBFB CCDC178 CCDC88A CCNC CCNG1 CDH10 CEP170 CHD2 CITED2 CLASP2 CNTFR COL17A1 COPS7B CPEB4 CREB1 CREBZF CSN2 CSNK1A1 CSNK1A1L CSRNP2 CTDSPL2 CUL1 DAZ2 DAZ4 DCUN1D3 DCX DGCR2 DGKB DGKZ DLG5 DLX5 DNAJC21 DNMT3B DOCK9 DPY19L4 DR1 DRD1 DUSP5 DYRK1A EBF3 EDN1 EGLN1 EGR1 EGR3 EIF4E ELL2 ELOVL5 EN2 ENTPD7 EPC2 EPM2A ESR1 ETS2 ETV1 FAM135B FBXL5 FERRY3 FKBP5 FMNL2 FMR1 FNIP1 FOXG1 FOXK2 GABARAPL1 GABRA1 GABRB2 GABRB3 GATA6 GLCCI1 GLI3 GLRB GLYR1 GMFB GNAO1 GORASP2 GPATCH1 GPC4 GPC5 GPR180 GPR85 GRHL3 H3-3A HIPK1 HNRNPL HNRNPUL2 HOOK3 HOXA1 HYCC2 ID1 ID2 ID4 IGFBP5 IKZF2 IL1RAPL1 INA INSIG1 IRF2BPL IRS2 ISL1 ITPR2 JOSD1 KCNA3 KCNMA1 KCTD9 KHDRBS1 KIAA0930 KIF2A KLF12 KMO KPNB1 KRT1 LAMP2 LASP1 LMBRD2 LPIN1 LPP LRRCC1 LRRN3 MACIR MAFK MAP4K3 MAPK9 MATR3 MBD6 MBNL2 MECP2 MED14 MEF2C MEGF11 MEIS2 MEX3C MICU3 MMP16 MORF4L1 MORF4L2 MYB MYBL1 MYEF2 NAA25 NAA30 NAA50 NBEA NDRG3 NECAB1 NEGR1 NFIB NKRF NLK NMNAT2 NOVA1 NPAS4 NR2C2 NR4A3 NUAK1 NUFIP2 NUMBL NXPH1 OSBPL8 OVOL1 PCDH17 PCDH19 PCSK1 PCSK2 PDAP1 PDE4D PHF12 PHF19 PHLDA1 PHLDA3 PLAA PLD2 PLEKHG3 PLPP3 PPM1B PPM1D PPM1E PPP1CB PPP1R12A PRDM10 PRICKLE2 PRKAG2 PRKCA PRKCB PRKG1 PRPS2 PSME4 PTP4A1 PTPN3 PTPRG PUM2 PURB R3HDM1 RAB10 RAB8B RAI2 RALB RAP1A RAP2A RAPGEF4 RAPH1 RARB RBM25 RELCH REV1 RFX7 RHOBTB1 RIC8B RICTOR RIMS1 RNF34 RNF38 RPS6KA3 RUNX2 S100PBP SALL3 SATB2 SEC24D SEC62 SELENOT SEMA3A SEMA4G SEMA5A SESTD1 SFXN5 SHC1 SLC12A2 SLC17A6 SLC1A2 SLC30A4 SLC39A9 SLC4A4 SLC6A6 SLC7A14 SOCS3 SOCS6 SOSTDC1 SOX30 SOX6 SP2 SP4 SP8 SPARC SPAST SPEN SPIRE1 SPRED1 SPTSSA SRC SRSF1 SRSF10 SS18 STAU2 STEAP1 STX16 SYNJ1 TAF5 TARDBP TASP1 TBL1XR1 TCF12 TENM1 TENT2 TENT4B TENT5A THSD7B TIAL1 TLL2 TMEM100 TMEM248 TMTC2 TNRC6B TOX3 TP53INP1 TRIM33 TRPS1 TRPV3 TSC22D2 TSHZ1 TTC39A TUSC2 TWF1 UBR1 VAPA VAT1 VAV3 VCAN VIRMA VTI1A WDFY3 WNT5A WTAP XKR6 XPO4 XRN2 XYLT1 YPEL4 YPEL5 YTHDF3 YWHAQ ZFAND6 ZFC3H1 ZFHX4 ZIC1 ZMAT4 ZMIZ1 ZMYM4 ZMYND11 ZNF281 ZNF608 ZNF654 ZRANB2

Column: pone.0011780.s002.xls-Folha1-Unnamed_11
Genes (169): ACHE ADCY6 ADD3 ADGRL2 AGAP2 ANTXR2 ARFGEF1 ARHGEF7 ARHGEF9 ARID5B ARL4C ASIC1 ATP23 BICRAL BLCAP BNIP3L BTG1 C1orf21 CA10 CAMK2D CBLB CCDC117 CCDC85A CCNG1 CCNJ CD28 CD44 CDC14B CDC25B CGB1 CGB2 CHRM1 CLCN5 CLK2 CNR1 CNTNAP2 COL19A1 CSNK1G1 CYP1B1 CYP39A1 DCUN1D4 DDRGK1 DNAJB9 DNM3 DPYSL2 EHF EI24 ELAVL2 EPHB2 EVL EYA1 FAM184A FAM76B FBXO10 FBXO34 FEM1C FIZ1 FOXD2 FOXJ3 FRMD6 FRS3 FYN GABRE GGNBP2 GIGYF1 GRB2 HAPSTR1 HNF1B HOXB5 HOXB8 HSDL1 HUNK ID1 IER5 IL10 JPH1 KAT2B KAT6A KLF12 KRAS LIFR LRRC14 LUC7L3 MAGI2 MAP3K12 MAP4K5 MAPK7 MBD6 MIER3 MITF MPPED2 MYCBP NAV1 NCALD NEBL NECAP1 NFIB NGFR NHS NPAS3 ONECUT2 OTUD4 PAQR9 PGM2L1 PHF13 PHLPP2 PLAGL2 PPARGC1A PPP1R16B PPP1R9A PPP6R3 PRKCD PRR3 PRX PTPRT PURA PXN QKI RAN RBBP5 RBPMS2 RGS5 RHOBTB1 RIC3 RICTOR RNF41 RUNX1T1 SARM1 SCN1A SEMA4C SEMA4F SERP1 SERTAD4 SH3GL3 SLC1A2 SLC5A3 SMG7 SNN SNX10 SOX11 SPTY2D1 SRGAP2 SRGAP3 SRRM2 ST6GALNAC3 STX5 TAB2 TBKBP1 TBR1 TENT4A TENT5A TIE1 TLE4 TMSB10 TNRC6B TRIM44 TRIM71 UBASH3B UBE2K UBFD1 USF3 USP21 VPS35 WDFY3 WIPI2 YTHDF3 ZEB2 ZNF329 ZNF609

Column: pone.0011780.s002.xls-Folha1-Unnamed_13
Genes (518): ABCB6 ABHD4 ABL1 ACVR2A ADAM12 ADAM19 ADAMTS18 ADAMTS19 ADAMTS6 ADAMTS7 ADAMTS9 AFF4 AGO1 AHR AKAP13 AKT3 AMER1 AMMECR1L AMOT ANKRD13B ANKRD13C ANKRD27 ANKRD49 AP1G1 AP4E1 APPBP2 AQP4 ARF5 ARK2C ARNT ARPP19 ARRDC3 ARRDC4 ATG9A ATP1B1 ATP2B1 ATP2B4 ATP5MC1 ATP7A ATXN1 BACE1 BACH2 BCL11A BCL11B BCL2L2 BCL7A BIRC6 BLMH BMF BRWD1 BRWD3 BTBD7 BTG2 C1orf21 C5orf15 C5orf24 C9orf72 CALCR CALM3 CALU CAMK1D CAMK2G CAMKK2 CAMTA1 CANX CAV2 CBX1 CBX6 CCDC117 CCNL2 CCNT2 CCSER2 CD276 CDC42 CDCA4 CDK16 CDK6 CENPB CFL2 CHIC2 CHSY1 CHTF8 CLCN5 CLDN1 CLK2 CMPK1 CNR1 COL11A1 COL15A1 COL19A1 COL1A1 COL1A2 COL22A1 COL2A1 COL3A1 COL4A1 COL4A3 COL4A4 COL4A5 COL5A1 COL5A2 COL5A3 COL6A3 COL7A1 COL9A1 CPEB3 CPEB4 CREB5 CRISPLD1 CRYBG2 CSRNP2 CTDSPL2 CTNNBIP1 CX3CL1 DAB2IP DAG1 DBT DCAF7 DCP2 DCUN1D4 DCX DDX3X DENND6A DGKD DGKH DIAPH2 DICER1 DIO2 DIP2B DLG2 DNAJB11 DNM3 DNMT3A DNMT3B DOLPP1 DPP4 DRD1 E2F7 EHD2 EIF4E2 ELF2 ELMO2 ELN ELOVL4 EML5 EMP1 EMSY EN1 ENHO ENTPD7 EPHA3 EPHB3 ERLIN2 ERP44 ETV6 FAM13B FAM167A FAM241A FBN1 FBRS FBXW7 FCHSD1 FEM1B FERMT2 FGA FKBP4 FOS FOXJ2 FOXN3 FOXO4 FRAS1 FRMD4A FSTL1 GAB1 GARRE1 GAS7 GLIS2 GLIS3 GMFB GNG12 GOLGA7 GOPC GPAM GPR37 GPR85 GPX7 GRM4 HAPSTR1 HAS3 HBEGF HBP1 HDAC4 HECW1 HEPACAM HIF3A HMCN1 HMGCR HMGCS1 HMGN3 HNF4G HNRNPF HNRNPUL1 HOOK3 HPCAL4 HSPG2 HTR7 HYCC2 ID1 IFFO1 IFI30 IFNG IGF1 IL1RAP IMPDH1 INA INSIG1 IREB2 ISL1 ITGA11 ITGA6 JOSD1 KBTBD8 KCNIP2 KCNMA1 KCTD3 KCTD5 KDM2A KDM5B KDM5C KDM6B KIF26B KIF3B KIFC2 KIRREL1 KLF12 KLF13 KLF4 KLHDC3 KLHL28 KLHL42 KMT5B KMT5C KPNA4 KY LAMC1 LAMTOR1 LARP4B LEP LGI2 LIF LOXL4 LPL LSM11 LUZP1 MAFB MAFG MAP2K6 MAP6 MAPKBP1 MARK3 MAT2A MAZ MCL1 MED12L MEX3B MFAP3 MGA MGAT4B MIDEAS MIER3 MINAR1 MLF1 MMP2 MMP24 MORF4L1 MORF4L2 MSTN MTMR4 MTSS2 MXI1 MYBL2 N4BP2L1 NAP1L3 NASP NAV1 NAV2 NAV3 NCKAP5 NCOR2 NDST1 NECTIN1 NEGR1 NFAT5 NFATC4 NFIA NFIB NFIX NID2 NKAPD1 NKIRAS2 NKRF NLGN3 NPAS4 NREP NRSN1 NTNG2 NUP160 ONECUT2 OSBP OTUD4 OXR1 OXTR PAIP2 PALM PAN2 PARG PCDH17 PCDHA1 PCDHA10 PCDHA11 PCDHA12 PCDHA13 PCDHA2 PCDHA3 PCDHA4 PCDHA5 PCDHA6 PCDHA7 PCDHA8 PCDHA9 PCDHAC1 PCDHAC2 PCYT1B PDGFC PDGFRB PDHX PDIK1L PER1 PEX5 PGAP1 PHC1 PI15 PIK3R1 PIK3R3 PITPNA PITPNM2 PKNOX2 PLAG1 PLEKHA1 PLGLB1 PLGLB2 PLP1 PLPPR5 PLXNA1 PMP22 POU2F2 PPARD PPARGC1A PPIC PPM1D PPM1E PPP1R15B PPP1R3D PPP2CA PPP4R3B PRICKLE2 PRKAB2 PRKG1 PRKRA PRR3 PSME4 PTBP3 PTEN PTP4A1 PURA PXDN RAB12 RAB15 RAB30 RAB6B RALA RAP1GDS1 RAPGEFL1 RARB RCC2 RCOR1 RERE REV3L RFX7 RHOBTB1 RIC8A RLF RMND5A RND1 RND3 RNF122 RNF138 RNF19A RNF214 RNF39 RTL6 RYBP SCAMP5 SCHIP1 SCML1 SENP1 SESTD1 SETD5 SETDB1 SFPQ SGK1 SH3BP5L SH3GLB1 SH3PXD2A SHPRH SIDT1 SIKE1 SIN3A SKI SLC16A1 SLC16A2 SLC16A7 SLC1A2 SLC30A3 SLC31A1 SLC43A2 SLC71A2 SLK SMARCC1 SMPD3 SMS SMTNL2 SNX24 SNX4 SOX12 SP1 SPARC SPAST SPEN SPRY1 SPRY4 SPTAN1 SPTLC2 SPTY2D1 SRGAP2 SS18L1 STAG2 STARD8 STIM1 STRN4 STX17 STX1A SVIL SYNE1 SYPL2 SYT7 SYT9 TAF5 TDG TET1 TFAP2C TFEB TGFB3 TIAM1 TLCD3B TLL1 TMEM127 TMEM132A TMEM169 TMEM183A TMEM229B TMEM255A TMEM266 TMEM65 TMEM86A TNFRSF1A TP53INP1 TP53INP2 TPM1 TRAF4 TRIB2 TRIM37 TRIM63 TRIM9 TSC22D3 TSPAN14 U2SURP UBTD2 UNK USP34 USP37 VASH2 VCL VCPKMT VEGFA VPS25 VPS36 WDFY1 WDFY3 WDR26 XKR4 XKR6 YBX3 YPEL2 YTHDF3 YY1 ZBTB41 ZBTB5 ZC4H2 ZDHHC5 ZER1 ZFP36L1 ZFP91 ZFX ZIC5 ZNF282 ZNF346 ZNF609

Column: pone.0011780.s002.xls-Folha1-Unnamed_15
Genes (176): ABCC5 ACVR1B ACVR2A ACVR2B ADAMTSL3 AFTPH AKAP1 ALS2 ANK2 AP1G1 APPBP2 ARHGAP12 ARHGAP21 ARIH2 ATP2B2 ATXN7 AUTS2 BAAT BAZ2A BBOF1 BCL7A BTBD3 BTRC CACNB2 CACUL1 CAV1 CBL CCDC120 CCN2 CCNJ CCNL1 CDC73 CDH2 CELF2 CELSR1 CLIP1 CLK2 CNOT6 CREM CSDC2 DDR1 DDX3X DDX3Y DENND6A DNAJB5 EIF5B EPB41L1 EPHA7 ERBB4 ETS1 EXOC8 EXTL3 FAM222B FANCA FLRT3 FUBP1 FXR1 FZD4 FZD6 GANAB GARRE1 GCNT2 GLYR1 GRB10 GSK3B HECTD2 HIC2 HIF1A HIPK2 HLF HMCN1 HSPA12A HSPA5 ID1 IKBKB JUNB KL KLF12 KLHL3 KPNA4 LAMC1 LARGE1 LARP4 LIN7C M6PR MAB21L1 MAFB MAP1A MAP3K11 MFHAS1 MGAT4B MINK1 MYEF2 MYH9 MYRF NAA15 NCOA2 NDST1 NECTIN1 NFE2L1 NLK NPAS2 NTNG1 ONECUT2 PALS1 PAN3 PAX3 PCDH17 PDE4D PDIK1L PHF20 PKN2 PLXNA2 PLXND1 PNPLA6 PODXL PPARGC1A PPP1R2 PPP1R9A PPP2R3A PRX PTPN9 PXN RAB10 RAB12 RAD23B RALGAPA1 RANBP10 RANBP2 RBM24 RGMA RNF11 RNF38 RORB RSPO2 SACS SAT1 SGCD SH3PXD2A SIRT1 SLC24A3 SLC2A1 SLF2 SMARCD1 SMG6 SNN SRGAP2 ST6GAL1 STK4 STX4 SULF1 SUN1 TAB3 TAF9B TENM2 TMEM63B TOX3 TSPAN5 TXNL1 U2SURP UBAP1 UHMK1 USF3 VPS26A WAPL WDR44 WDTC1 WNK3 YAF2 ZBTB18 ZCCHC2 ZFC3H1 ZFP91 ZNF579 ZNF618 ZNF654

Column: pone.0011780.s002.xls-Folha1-Unnamed_17
Genes (297): ABCA1 ACSL4 AGFG2 AGO1 AKT3 ALX4 ANK2 ANKFY1 APBB2 APP ARHGAP12 ARHGEF3 ARID4A ARID4B ASF1A ATP1A2 ATP2B2 ATXN1 BAHD1 BCL11B BCL2L2 BHLHE41 BICD2 BMPR2 BNC2 BTBD7 CA10 CACUL1 CALD1 CAMTA1 CCND2 CCNG2 CCNT2 CD69 CDKN1A CELSR2 CERS6 CFL2 CHD9 CLOCK CNOT7 CRIM1 CRK CYP26B1 DAZAP2 DCAF8 DCBLD2 DDX5 DEDD DERL2 DMTF1 DNAJB9 DNAJC27 DPYSL2 DPYSL5 DUSP2 DUSP8 DYRK1A E2F1 E2F3 EGLN3 EGR2 EIF5A2 ELK3 EMSY EPAS1 EPHA4 EPHA5 EPHA7 EREG ETV1 F3 FASTK FAT2 FBXL5 FBXO21 FBXW11 FEM1C FGD5 FJX1 FOXA1 FOXJ2 FOXL2 FURIN GAB1 GABPB2 GBF1 GID4 GIGYF1 GRM7 HAS2 HBP1 HECA HIF1A HLF HMGA2 HMGB3 ID1 IRF1 ITGB8 ITPRID2 JAZF1 JPT1 KAT2B KCNJ10 KDM2A KIF23 KIF3B KIF5A KLF12 KMT2C KMT5B KPNA2 LAPTM4A LHX6 LHX8 LIMK1 LMO3 MAP3K11 MAP3K12 MAP3K14 MAP3K2 MAP3K3 MAP3K5 MAP3K9 MAP7 MAPK9 MAPRE1 MARK4 MASTL MAT2B MCL1 MECP2 MKRN1 MORF4L1 MTF1 MTMR3 MYCN MYO1D NBEA NCOA3 NDEL1 NEDD4L NEK9 NETO2 NEUROG1 NEUROG2 NHLH1 NIPA1 NPAS2 NR4A2 NR4A3 NTN4 NUP35 OGA PAFAH1B1 PAFAH1B2 PAPOLA PBX3 PCDHA1 PCDHA10 PCDHA12 PCDHA13 PCDHA2 PCDHA3 PCDHA4 PCDHA5 PCDHA6 PCDHA7 PCDHA8 PCDHAC1 PCDHAC2 PDGFRA PEX5L PFN2 PGBD5 PHF1 PHF6 PHTF2 PITPNA PKD2 PKIA PKNOX1 PLAG1 PLAGL2 PLCB1 PLS1 PPP3CA PPP3R1 PPP6C PRRG1 PSD PTGFRN PTPN3 PTPN4 PTPRO PURB QKI RAB10 RAB22A RAB30 RAB5B RAB8B RABGAP1 RAPGEF4 RASGEF1A RASL11B RASSF2 RB1 RBBP7 RBL1 RBL2 RETREG2 REV3L RGL1 RGMA RHOV RNF128 RPS6KA1 RPS6KA5 RRAGD RSBN1 RUNX1 RYBP SACS SENP1 SERP1 SLC17A7 SLC1A2 SLC22A23 SLC24A4 SLC2A4 SLC30A3 SLITRK3 SMAD5 SMOC1 SMOC2 SNX16 SOCS6 SOX4 SP8 SPRY4 SRGAP3 SRSF2 SS18L1 SSH2 SSX2IP STAT3 STC1 STK38 SUCO SUMF1 SYAP1 TAL1 TENT5C TET1 TGOLN2 TIMP3 TLE4 TMEM131L TNFAIP1 TNFRSF21 TNFSF11 TNKS2 TP53INP1 TP53INP2 TRIM3 TRIP10 TRIP11 TSG101 TUSC2 TXNIP UBE2J1 URI1 USP3 USP46 VANGL1 VLDLR VSX1 WAC WDFY3 WDR37 WEE1 XRN1 YES1 YPEL4 YTHDF3 ZBTB18 ZBTB4 ZBTB9 ZFAND4 ZFP91 ZFPM2 ZFYVE9 ZNF148 ZNF236 ZNF367

Column: pone.0011780.s002.xls-Folha1-Unnamed_19
Genes (222): ABHD17B ABHD2 ACSL1 ADAMTS9 AEBP2 AKAP11 AMOT ANK2 AP1G1 ATP7A AXIN2 B4GALT6 BAMBI BBOF1 BCL2 BCL6 BMPER BTBD3 CALCRL CALU CAMSAP2 CANX CAPZA1 CCDC93 CCM2 CCNJ CDC42BPB CDH11 CDK19 CDON CETN1 CHN1 CLDN11 CLK3 CLTC CNIH1 COL4A1 COPS7B COXFA4 CPEB2 CPSF6 CUEDC2 DALRD3 DDX5 DDX52 DGCR8 DLG2 DMXL1 DMXL2 DNM3 DOK4 DSC1 E2F1 E2F5 EIF4E ELF1 EPB41 ERBB3 ERBB4 EREG ERRFI1 ESM1 ESRRG ETF1 ETNK1 EVA1C FBXO22 FERMT2 FRK FXYD2 GDF6 GLIS3 GOLPH3 GPC2 GPM6A GTF3C2 H1-0 HERC3 HMG20A HMGB1 HNRNPH3 HNRNPK HS3ST1 HSD17B11 ID1 INHBA INPP4A INPPL1 IPO7 IRF2BPL IVNS1ABP JADE1 JPH4 KAT2B KCND2 KHNYN KIF1B KIF26B KIT KLF12 LAMC1 LCOR LHFPL2 LIN9 LMNA LRATD2 LRP1 LRRK2 LUC7L3 MAGI1 MAGI2 MAPK9 MARCKS MED1 MED13 MGA MGRN1 MID1IP1 MKNK1 MMD MSL2 MTMR4 NAA25 NACC2 NALF2 NCALD NCAM1 NECAP1 NFASC NFAT5 NFIB NHS NR3C2 NSD2 NUTF2 PAFAH1B1 PAPLN PDE3B PEX19 PHB1 PHC2 PHYHIPL PJA2 PLAGL2 PLCB1 POU2F2 PPP1R15B PPP1R3A PPP4R4 PSD4 PTPN2 PTPRM PUM1 QKI RAB11FIP1 RAD17 RBPMS2 RLIG1 RND3 RNF4 RPS6KA3 RTN3 RUNX2 SATB2 SBF2 SCMH1 SEH1L SEL1L SEMA4C SGMS1 SIAH1 SIGMAR1 SLC35B3 SLC71A2 SLC7A6 SMAD1 SMG7 SNX27 SORBS1 SP4 SQLE SRSF10 SRSF5 ST6GALNAC3 STC1 STK3 STRBP TBL1XR1 TENT4B TM9SF3 TMEM260 TMSB4X TP53BP2 TP53INP1 TRA2A TRAF7 TRAK2 TRPS1 TSC22D1 TTI1 TXNRD1 UBE2E3 UBE2G1 UBE2N UBQLN2 USP48 VAX1 VCF1 VEGFA VEZF1 VPS54 VSTM2A VTI1B WDR48 WDTC1 YBX2 YES1 ZEB2 ZHX3 ZNF536 ZNF609 ZNF800

Column: pone.0011780.s002.xls-Folha1-Unnamed_21
Genes (92): ADAMTS1 ADGRL3 AGAP2 AGO2 ANK2 ARL6IP1 ARMC1 ARMC8 ATP6V1A BCL7A BRCA1 CAMK2D CCNL1 CDX2 CHKB CILP CLCN5 CLPTM1 CSDE1 CTNND1 CUL3 DAG1 DCUN1D4 DDX52 DNM1 DPP3 DR1 EBF1 EBF3 EIF5A ETF1 FBXO21 FBXO33 FBXW7 GATAD2B GRIA2 GRIN1 HNRNPD ID1 IL1RAP KCND2 KCNIP2 KLHL14 NBEA NCAM1 NHLH2 NLGN1 NLK NUP153 OSBP OTUB1 PABIR2 PAFAH1B1 PALM2AKAP2 PCDH19 PIANP PPM1E PPP4R3B PSME4 PTPN9 RAB28 RAD54B RALGPS1 RNF26 SAR1A SCAMP1 SELENOI SLC32A1 SMG1 SMYD5 SPPL3 SPTLC3 SRSF10 SSH2 STC1 STK3 SYNGAP1 SYNGR1 TAL1 TMSB4X TMSB4Y TNPO3 TXLNG UBE2R2 UBR3 USP31 USP4 WDTC1 XYLT1 YWHAG ZBTB18 ZIC3

Column: pone.0011780.s002.xls-Folha1-Unnamed_23
Genes (654): ABCC5 ABCG4 ACOX1 ACSL1 ACSL4 ACTR1A ACTR2 ACVR2A ACVR2B ADAMTS18 ADAMTS3 ADAMTS5 ADAMTSL3 ADGRB1 ADGRL1 ADGRL2 ADRB2 AFF4 AGAP3 AGO1 AGO4 AKAP11 AKT3 AMER1 AMOTL1 ANK2 ANKRD13B ANO3 AP2A1 APP ARCN1 ARFGAP2 ARHGAP12 ARHGAP20 ARHGAP5 ARHGDIA ARHGEF9 ARL10 ARL2 ARL8B ARMC5 ARMCX2 ARPP21 ASH1L ASPH ATF7IP2 ATG14 ATP1B4 ATP2B2 ATXN2 AVL9 AXIN2 B4GALT1 BACE1 BACE2 BACH2 BAG5 BAZ2A BCL2 BCL2L2 BCL9 BCL9L BCR BDNF BFAR BHLHE41 BMPR1A BMX BORCS6 BTG2 BTRC C11orf68 C1QL3 C1orf21 C8orf58 CAB39 CACNB1 CACUL1 CADM1 CALM1 CAMKV CAMSAP1 CAPN3 CAPN6 CAPZA2 CARD10 CASKIN1 CASR CAST CBFA2T3 CBX4 CCDC28A CCDC6 CCN4 CCND1 CCND2 CCNE1 CCNJ CCNJL CCNT2 CD164 CD28 CD2AP CDC25A CDC27 CDC37L1 CDC42 CDC42EP2 CDCA4 CDK17 CDK5R1 CDS2 CDV3 CDX2 CHAC1 CHD2 CHD9 CHEK1 CHORDC1 CHPT1 CHRNE CLASRP CLCN5 CLDN12 CLDN2 CLOCK CNIH2 CNN1 CNOT6L CNTNAP1 COBLL1 COL12A1 COL24A1 COPS2 COPS7A COPS7B CPD CPEB2 CPEB3 CREBL2 CRIM1 CRKL CSDE1 CTDSPL CUL2 CYP26B1 DACH1 DCAF5 DCAF7 DCBLD2 DCLK1 DCUN1D4 DDX3X DDX3Y DEDD DENND6A DHDDS DIXDC1 DLEU7 DLL1 DLL4 DMTF1 DNAJA2 DOLPP1 DRD1 DSEL DYNC1I1 DYNC1LI2 DYRK1A DYRK1B E2F3 E2F7 EDA EFNB1 EFNB2 EGLN2 EIF3A EIF4B EIF4E ELL ELL2 ELMO2 ENAH ENSA EPB41L4B EPHA1 EPHA7 ERC2 ESRRA ESRRG ETFRF1 ETNK1 EYA1 EZH1 FAM135A FAM81A FAM91A1 FBXO21 FBXO33 FBXW7 FCHSD1 FCHSD2 FERMT2 FGF2 FGF7 FGFR1 FNIP1 FOSL1 FRMPD1 FRYL FUBP1 FURIN FZD10 G0S2 GABBR1 GABRA1 GAN GGA3 GHR GIGYF1 GLS2 GLUD1 GLUD2 GNAI3 GOLGA1 GORASP2 GPATCH8 GPN1 GPR63 GRAMD2B GRIN1 GRM7 GSE1 GSKIP HAPSTR1 HAS2 HDGF HECTD1 HELZ HIRA HMGA1 HMGA2 HNRNPA1 HOXA10 HOXA3 HOXC11 HOXC8 HSPA4L HSPG2 HTR2C HTR4 ID1 IGF2R IHH IL1RAPL1 INPP5J INSR IRF2BPL ISOC1 ITGA2 ITPR1 JADE2 KANK1 KBTBD2 KCNAB1 KCNJ2 KCNN4 KCNQ5 KCTD1 KCTD8 KDSR KIF16B KIF1B KIF1C KIF21A KIF23 KIF5A KIF5B KLC2 KLC4 KLHL18 KLHL2 KMT2C KPNA1 KPNA3 KPNA4 KRTAP11-1 KRTAP4-4 LAMC1 LATS2 LHFPL4 LITAF LMAN2L LRIG1 LRIG2 LRP1B LRP2 LRP6 LRRC55 LRRFIP2 LRRN3 LTB LURAP1L LUZP1 LY6E LYPLA2 LYST MACF1 MAP2K1 MAP2K3 MAP2K4 MAP3K3 MAP3K4 MAP4 MAP7 MAPK1IP1L MAPRE1 MED13 MEX3C MGAT4A MIB1 MICU1 MINK1 MIPOL1 MMD MNT MOB3B MOB4 MOV10 MSH5 MTFR1L MTMR4 MTSS1 MYB MYBL1 MYLK MYT1L N4BP1 NAA15 NAA25 NAV1 NCS1 NEBL NECTIN1 NF2 NFATC3 NFE2L1 NLGN1 NR4A3 NRP2 NSG1 NXPH1 NYNRIN OCRL OGT OMG ONECUT2 OTOGL OTUB1 OTUD4 OTX1 PABIR1 PAFAH1B1 PAK5 PAM PAPPA PBX3 PCBP4 PCDH17 PCDH9 PCDHA1 PCDHA10 PCDHA11 PCDHA12 PCDHA13 PCDHA2 PCDHA3 PCDHA4 PCDHA5 PCDHA6 PCDHA7 PCDHA8 PCDHA9 PCDHAC1 PCDHAC2 PCGF5 PCMT1 PDCD4 PDIA6 PDIK1L PDK4 PDPR PEX13 PEX5 PGM2L1 PHACTR2 PHF19 PHF20 PHIP PHLDA3 PHLPP2 PI4KB PIAS1 PID1 PIK3R1 PIM1 PIP4P2 PISD PITPNA PLA2G15 PLAG1 PLAGL1 PLEKHA1 PLXNA2 POLR3F POM121 POU3F2 PPFIA3 PPM1A PPM1D PPM1E PPP1R11 PPP1R12B PPP2R1A PPP2R5C PPP3CB PPP6C PPP6R3 PPRC1 PPT2 PRDM4 PRKAR2A PRKG1 PSKH1 PSME3 PTH PTHLH PTPN3 PTPRD PURA PURB PYM1 QKI RAB10 RAB11FIP2 RAB4B RAD23B RAF1 RANBP3 RAP2C RARB RASGEF1B RASL12 RASSF5 RBBP6 RBM6 RECK RELN RET RETREG2 RICTOR RNF111 RNF125 RNF138 RNF144B RNF217 RNF41 RNF43 RPS6KA3 RSBN1 RSPO3 RTF1 RTL3 RUNX1T1 RYBP SALL1 SALL3 SATB2 SCARF1 SCN4B SCN8A SCOC SEC24A SEH1L SELENOI SEMA3A SEMA3D SEMA6A SEMA6D SERBP1 SESN1 SETD3 SGCD SGK1 SH3BGRL2 SH3GL2 SIAH1 SIDT1 SINHCAF SIPA1L2 SIX4 SLC12A2 SLC13A3 SLC20A2 SLC24A3 SLC25A35 SLC2A14 SLC2A3 SLC35G1 SLC36A1 SLC39A10 SLC4A4 SLC4A7 SLC5A3 SLC6A4 SLC9A6 SLITRK1 SMAD3 SMAD5 SMAD7 SMARCD2 SMURF1 SMURF2 SMYD5 SNRK SNTB2 SNX16 SOCS6 SON SOWAHC SOX5 SPAG7 SPEN SPRED1 SPRY4 SPRYD3 SPSB4 SPTBN2 SPTLC1 SRPK1 SRPRA SRSF11 SRSF5 STK33 STOX2 STRADB STX1A STXBP1 STXBP3 SUCO SUPT16H SYDE1 SYNDIG1 SYNE1 SYNJ1 SYNRG SYPL1 TAB3 TAF15 TAF5 TBL1XR1 TBP TBPL1 TCAIM TENM2 TFAP2D TFAP4 TGFBR3 TGIF2 TIAL1 TLE4 TLK1 TMCC1 TMEM121B TMEM135 TMEM245 TMEM255A TMEM33 TMEM87A TNRC6B TPPP3 TRAM1 TRIM2 TRIM36 TRIP10 TSC22D3 TSPAN5 TSPYL2 TTL TUBA1A U2SURP UBAP1 UBE2J1 UBE2Q1 UBE2V1 UBE4B UBFD1 UBQLNL UBR3 UBXN10 USP14 USP15 USP2 USP25 USP31 USP32 USP6 USP9X VAMP1 VAMP7 VAMP8 VAT1 VEGFA VTI1A WAPL WBP11 WDR47 WDTC1 WEE1 WHR1 WIPI2 WNT3A WNT7A WSB1 WWP1 XPO4 YTHDC1 YWHAH YWHAQ ZBTB10 ZBTB39 ZBTB9 ZC3H12B ZC3H6 ZCCHC2 ZCCHC3 ZER1 ZFHX3 ZFHX4 ZHX1 ZHX3 ZIC1 ZKSCAN1 ZKSCAN2 ZMYM2 ZNF367 ZNF423 ZNF436 ZNF532 ZNF609 ZNF622 ZNF654 ZSWIM3 ZYX
